Paper: PMC5900062
Gene lists read by software from the paper's tables and supplementary files (Rummagene). Names were converted to human gene symbols, whatever the organism studied; row order is not kept.

Column: fimmu-09-00613.nxml--Gene
Caption: Several Mendelian human diseases nevertheless provide evidence that NF-κB protects against autoimmunity (Table **2**)  Mendelian defects in NF-κB pathway genes that confer syndromes including autoimmune manifestationsNFKB1NFKB2RELBMALT1BCL10TNFAIP3OTULIN
Genes (7): OTULIN, NFKB2, NFKB1, BCL10, MALT1, RELB, TNFAIP3
